Paper: PMC7831070
Gene lists read by software from the paper's tables and supplementary files (Rummagene). Names were converted to human gene symbols, whatever the organism studied; row order is not kept.

Column: jpm-11-00057.nxml--MODY_Type
Caption: in the GCK gene in P90 previously reported without any description of a phenotype (**Table 2**)  The genetic variants identified in Western Siberia patients with a phenotype of maturity onset diabetes of the young (MODY)GCKHeterozygousYesHNF1AKnownABCC8HNF1B
Genes (13): APPL1, BLK, CEL, GCK, HNF1A, HNF1B, HNF4A, INS, KCNJ11, KLF11, NEUROD1, PAX4, PDX1
